Paper: PMC11079228
Source: Rummagene, which extracts columns of genes from supplementary tables. Genes are given as human symbols even where the study used another organism, and not in the table's order.

Column: fimmu-15-1323410.nxml-Table_2-Unnamed_0; Table_1.xlsx-Sheet1-Unnamed_1
Genes (28): ATG2B, PRRC1, COMMD9, ENO1, SMS, CA3, CCT8, TAB1, MFGE8, NUP214, VCL, CCT2, RBMX, BOLA2, BMP2K, AAMP, YWHAG, KIF1C, YWHAH, PSMC1, TRIOBP, RANGAP1, KANK2, COPE, STK24, NECAP1, GART, BSDC1

Column: fimmu-15-1323410.nxml-Table_2-Unnamed_2; Table_3.xlsx-Supplemental_Table_2-Unnamed_2
Genes (32): COMMD9, STK24, PSMC1, COPE, RBMXL1, CHMP4B, RANGAP1, NUP214, ENO1, CA3, PRRC1, MFGE8, BMP2K, AAMP, EEF1E1, ATG2B, VCL, YWHAG, AP3B1, TRIOBP, BSDC1, YWHAH, SMS, TAB1, KANK2, CCT2, GART, CCT8, KIF1C, BOLA2, NHERF1, NECAP1
